Paper: PMC5717999
Source: Rummagene, which extracts columns of genes from supplementary tables. Genes are given as human symbols even where the study used another organism, and not in the table's order.

Column: 12014_2017_Article_9175.nxml--Mapped_ID
Caption: 160 components matched to 64 different pathways (Fig. 4; Additional file 1: Supplemental Table **3**)  Matched components of the inflammation mediated by chemokine and cytokine signaling pathwayACTG1ARPC5LCDC42COL14A1COL6A1COL6A2COL6A3GNAI3GRB2IL18RAC1STAT1
Genes (14): ACTG1 ACTN2 ARPC5L CDC42 COL14A1 COL1A1 COL1A2 COL3A1 COL6A1 COL6A2 COL6A3 GRB2 LAMC1 RAC1

Column: 12014_2017_Article_9175.nxml--Mapped_IDs
Genes (12): ACTG1 ARPC5L CDC42 COL14A1 COL6A1 COL6A2 COL6A3 GNAI3 GRB2 IL18 RAC1 STAT1

Column: 12014_2017_9175_MOESM1_ESM.xlsx-Supplemental_Table_2-Supplemental_Table_2_Proteins_Differentially_Expressed_in_vSCC_Variants
Genes (278): AAMDC ABRACL ACTG1 ACTN2 AK1 AK2 AKR1A1 ALDH1A1 ANXA5 ANXA8 AOC3 AP1S1 APCS APOL2 ARHGDIB ARPC5L ATP1A1 ATP5F1C B2M BCL2L13 BID BOLA2 BRK1 BUB3 CALML3 CALML5 CAND1 CAPG CAPZA1 CBX3 CCT2 CCT3 CCT4 CCT6A CD14 CD44 CDC37 CDC42 CFL1 CHMP4B CKMT1A CLC CMPK1 CNDP2 COL14A1 COL1A1 COL1A2 COL3A1 COL6A1 COL6A2 COL6A3 COMT CORO1A CORO1B CROCC CSE1L CSTB DCN DDRGK1 DDX17 DHX9 DIABLO DISC1 DPT DSC2 DSG3 DYNLL1 EEF2 EFEMP1 EIF2S1 EIF3I EIF6 EMC2 EMILIN1 ENO1 EPHX1 EPX ERO1A ERP29 ETFA EWSR1 EXOSC6 EZR FABP5 FBLN2 FBN1 FKBP11 FMOD G6PD GAPDH GNAI3 GPNMB GRB2 GSTK1 GSTP1 GUK1 GYPC H1-2 H1-3 H2AC20 H3C15 H4C1 HBG1 HDGF HDHD3 HEBP2 HIGD1A HLA-A HMGA1 HNRNPA1 HNRNPA2B1 HNRNPC HNRNPF HNRNPK HNRNPM HNRNPU HSD17B4 HSPA4 HSPA8 HSPB6 HSPG2 IFI16 IFI30 IL18 ILF3 IMPA2 INPP1 ISG15 ISG20 JUP KARS1 KHSRP KRT19 LAMC1 LCN2 LGALS1 LMAN2 LMNB1 LSM8 LUM LY6D LYPLA1 LYPLA2 MAGOH MAT2A MBNL1 MRPL49 MSN MTHFD1 MUSTN1 MXRA7 MZB1 NACA NAGK NAP1L1 NAP1L4 NDUFB10 NDUFB9 NHERF1 NUCLEOLIN NUDT5 OTUB1 PARP1 PAXX PCBP1 PDCD5 PDIA3 PDIA6 PGAM1 PGD PHB2 PHPT1 PKM PLA2G2A PLIN1 PLIN4 PML PPIA PPM1G PPP1CA PPP1CB PPP1R11 PPP2CA PRG2 PRG3 PRR14 PSMA2 PSMA4 PSMA6 PSMB1 PSME1 PSME2 PTBP1 PTGES3 PTMA PTMS PTPA PYCARD RAB10 RAB18 RAB1A RAB25 RAC1 RALY RAN RBBP4 RBM8A RNASE2 RNASE3 RPA1 RPL10 RPL11 RPL17 RPL28 RPL34 RPL5 RPS10 RPS11 RPS12 RPS15 RPS26 RPS3A RPS5 RPS9 S100A14 S100A16 S100A8 S100A9 SDC1 SERBP1 SERPINB1 SERPINB9 SF3A1 SF3B3 SFN SFPQ SFXN1 SH3BGRL3 SNRPA1 SOD1 SQOR SRM SRSF1 STAT1 SYCP1 SYNCRIP TACSTD2 TALDO1 TAP2 TAPBP TCEA1 TGFBI TKT TMPO TPD52 TPI1 TRIM23 TRIM28 TUFM TXNDC17 TXNL1 TYMP UBE2K UBE2L6 UBE2M UBXN1 UQCRH USP5 VCAN VCP VIM VPS29 WARS1 XRCC6 YBX1 YWHAG YWHAH YWHAQ
